Source: Rummagene, which extracts columns of genes from supplementary tables. Genes are given as human symbols even where the study used another organism, and not in the table's order.

Genes (6): ALG14, KIF21B, MCPH1, RANGAP1, SLC66A3, TPST2
Column: fimmu-16-1652179.nxml-Table_1-Gene_name

Paper: PMC12702948
